Gene lists read by software from the paper's tables and supplementary files (Rummagene). Names were converted to human gene symbols, whatever the organism studied; row order is not kept.

Genes (41): ABCC9, ALPL, ALX4, CD96, CHST3, CYP26B1, EFNA4, EFNB1, ERF, FAM20C, FBN1, FGFR1, FGFR2, FGFR3, FREM1, GLI3, GPC3, IFT122, IFT43, IGF1R, IHH, IL11RA, LMX1B, LRIT3, MEGF8, MSX2, OSTM1, POR, RAB23, RECQL4, RUNX2, SH3PXD2B, SKI, SOX6, TCF12, TGFBR1, TGFBR2, TWIST1, WDR19, WDR35, ZEB2
Column: v1.xml-Table_1-Gene

Paper: PMC4489147
